Gene lists read by software from the paper's tables and supplementary files (Rummagene). Names were converted to human gene symbols, whatever the organism studied; row order is not kept.

Genes (225): ULK1, AKR1C1, CAPN1, ETS1, YAP1, FIS1, BCL2, PDPK1, RELA, MDC1, PROM1, FOXO3, KRT16, JAG1, TYMS, SMAD2, GRAP, SMO, COX4I1, MT-CO2, ITGB1, NOTCH2, CASP3, CCND1, MTA1, ITGAV, FOXA1, ABCB1, TOP2B, DPYD, TRIM14, BMI1, ILK, TCF4, HSPD1, ABCC1, GDPD5, MMP9, PPM1D, ADAM17, FOXM1, ATG7, TOMM20, CAT, FAT1, CXCL8, MAPK1, BIRC7, NRAS, HIF1A, MCL1, KDR, PTEN, RAF1, TUBB3, FBXW7, BECN1, MAGEB2, CD274, MTOR, MYH9, TSPAN1, PTCH1, MYCN, RYK, NRG1, RSF1, AHCY, HDAC1, CDH1, FZD7, LTB, MDK, MME, HMGB1, CDH2, JUN, ABCC5, MT2A, ITGB5, CMTM6, KRT1, TGFB2, MYC, LDHA, LRP5, TGFA, SPATS2L, SF1, ABCC2, ATF2, CEBPA, FASLG, ENO1, NOTCH1, STING1, MAPK3, BIRC6, SOD1, FAM168A, SRC, STAT3, NANOG, MRE11, SOX2, BCL2L1, KRAS, KRT6A, CDKN1B, ATM, KRT5, GSTP1, EZR, HRAS, BRD4, IL6, VIM, USP47, BAG1, CASP9, EGFR, BAX, ZEB1, FN1, CTNNB1, ING5, SOD2, RRM2B, POU5F1, HAX1, CCNE1, HBEGF, PCNA, SEC61A1, MMP2, KRT17, DKK1, KRT8, SQSTM1, PIK3CA, IL25, BIRC2, ALDH1A1, BBC3, CYCS, PPP2R1B, FGFR1, TBX3, ROR2, GSK3B, LPP, SELENBP1, MET, ATP7B, EHF, CA9, ABCG2, COQ10A, TGFB1, RPS3, PAK1, ATG14, TXNRD1, MAP1LC3B, MRM3, SOX8, LCN2, SNAI2, CXCR4, PTK2, ATR, PDCD4, XRCC1, CHD5, WNT2B, S100A2, SPP1, TNF, STAT1, ERBB3, RPS6, ATG5, PGK1, CD44, ERBB2, DIABLO, ERCC1, AKT1, AXL, IL2RA, TIMP3, KANK1, H2AX, EZH2, PKM, MYOF, CASP7, ATXN3, TP53, BASP1, ZEB2, PON2, CADM1, NFKB2, TOP2A, FOXC2, BIRC5, SNAI1, PRMT1, TWIST1, ATG3, AHNAK, ABCB5, DHFR, CERS6, IVL, SMC1A, HMGB2, RBPJ, MAPK8, JAK2, SLC2A1, PPP2R5A, SHH, PARP1
Column: 41598_2024_75861_MOESM1_ESM.xlsx-Sheet1-Unnamed_13

Genes (514): GTF2H3, SNX24, LAMA4, TYMS, RPS10, PDCD4, PGRMC2, SLC2A1, TAC4, EMC7, FOXA1, SOX2, SKP2, PKN3, FRS3, MYL7, HOXB7, HLA-C, MDK, FOXM1, CASP1, KRTAP5-6, TSC22D1, PQBP1, MMP9, UGT3A2, NFKB2, KEAP1, DPYSL2, KAT6B, SPRR1A, TIMP3, WNT5A, NEU4, FOXD1, OR4K17, FGF2, CDH2, RPS4X, KREMEN2, KRT16, PLA2G2D, FAM168A, MTOR, EGFR, APBB2, FLT4, GPR160, MESP1, CYP24A1, TSC22D3, OR10H1, CAMK2B, RPS6KB1, GPR119, CMPK2, FASLG, COPZ2, TFDP2, NSD2, TIMCC, POU5F1, CFAP53, EHD4, FLNC, SDR9C7, CMTM7, NPPB, ETFDH, ST6GALNAC2, PGD, IGFBP2, ZNF417, ADAM19, DUSP6, HPCAL1, CCR1, MT1X, MT1M, JAG1, SOX8, MECOM, CLCA2, SCNN1A, SLC25A33, PARN, ABCG1, ANO10, TRPV6, ALDH1A1, TMA7, P4HA1, AMACR, MCM2, SCG2, NEXN, TUBA1A, DKK1, MRPL3, PBRM1, HTRA1, SGK1, NKX6-2, RAB28, KCNJ2, BRK1, TNFSF10, SLTM, GNG11, AGR2, TPM4, FZD1, ERBB3, PPP2R5A, PLIN5, HAX1, TP63, MTBP, SLC35G2, PTCH1, RSPH10B, GSTK1, IL17B, ETV1, ARF4, HMGB1, SVBP, IL7, PLAU, FOXD3, PLXNA4, THBS1, RASAL1, SRXN1, MRPS18C, GPR148, LCN2, HDAC2, MMP7, UPP1, CERS4, KRT80, AKR1C1, TCP1, ABAT, SYT16, ANG, MMP13, CXCL8, MT2A, FZD7, SPC25, RHEB, PLCG2, CDHR5, TSSK1B, TMEFF1, FGF23, BAX, MRPS27, FZD10, STX11, FAT1, PTPN11, ZNF714, ITPR1, IL1B, ABCA2, ABCF2, ABCC1, GALNT10, CD55, IER3, PPP2R1B, TPMT, MAN1B1, FCER1A, PTGES, KRT19, KRT23, COL5A1, RUFY3, KIR2DL1, TRIM14, POPDC1, ERCC1, MT1B, CA9, CACNA1C, DOCK8, GLI1, GCLC, DDIT4, FGF22, EMC4, ZNF675, BIRC5, ABCB6, FKBP9, RAP1B, PPP2R2B, LAMP1, TCF4, SDC4, RAB31, FZD5, SHH, SNAI2, LRIF1, SOX21, KRT13, C20orf173, SETBP1, LIFR, PRKAA2, EHF, DUSP1, LAPTM5, NLRP2, BTG3, PSORS1C2, CCND2, SIGLEC5, BTD, PXK, KRCC1, CST6, DHCR24, ENG, HNRNPAB, RBP4, TNFSF9, SGCB, LETM2, CCN2, NRDC, PRSS35, MAPK1, ABCA1, NOP56, SCML2, JAK2, FOXO1, ABCC3, ALG12, OR51B4, HBEGF, MTRF1L, CADM1, MCM4, WNT5B, CPED1, BBS7, HIGD2A, NANOG, ATP2B4, IL1RN, AURKB, CCL2, IFITM1, UBXN2A, CERS6, RHOA, PRKDC, OTOS, C3orf62, LY6G5B, CXCL1, PLPP3, KRT8, SESN3, CD40, KRTDAP, SPRR1B, SPATS2L, ATXN3, SPDL1, UBL5, PI3, PXT1, PROK2, DUSP5, E2F6, CLDN7, MAGEB2, NTS, OR2C1, FOSL1, GPNMB, AXL, OR13J1, ST13, LPP, COPS4, SPANXC, ROR2, ZNF224, SEPTIN7, RBPJ, AHNAK, SOCS3, LEFTY1, ITGB5, VIM, ZNF541, IDI1, RRS1, BMP7, FN1, CDH1, ABCA5, ULBP1, MMP1, RWDD2A, TUBB3, MCL1, JUN, CCT5, AKT1, TOMM20, MPIG6B, CTNNB1, PPP2R2C, ACKR3, CXCL10, GDPD5, DST, UTRN, ABCC4, PDGFA, ITGA5, ALDH3A1, S100A8, ABCC2, FBXO25, ITGA1, SANBR, MFN2, ANKRD1, PLA2G12A, FAM20C, SFPQ, TUBA1B, FERMT2, TNP1, CHSY1, SATB1, HSD11B1, ENO2, OR5M3, RSL1D1, RNASE3, SCGB1A1, FOXO3, MAPK3, TMT1A, SDR16C5, OR52I2, ATP7B, BMI1, TCEAL6, KRT14, PDIA3, CLCNKB, PTPRZ1, BCL2, ATF2, ABCG2, CYGB, NPHS1, RASGRF1, ACP5, EIF4G1, ALKBH3, KANK1, AQP3, RPL12, ZNF112, MRPS7, NDRG1, PPP3CB, PRXL2A, KRTAP21-2, TFRC, AXIN1, ELOC, DSEL, ZFP36, DLL3, GHR, GBE1, YAP1, PROM1, AKT2, SEC61A1, LENEP, CAV1, PIK3R3, PRODH, PDHA2, PTEN, EMC2, ABCB11, RASGRP2, KITLG, TBX3, CEBPA, H2BC12, KRT6C, ABHD10, SUSD2, S100A9, THBD, FGF11, HSPA1A, EGR1, CUL4A, TMEM230, HLTF, TLR9, CAMK2A, SREBF1, ZSCAN22, USP47, MAP3K12, SHISA2, VPS35, IL6, KDR, BANF1, CYP2F1, PGK1, HDGF, DEFB115, IGFBP4, AMTN, ICAM1, SERP2, SMO, ABCC5, DEFB123, SLC31A1, SNAI1, OR10H3, CALM2, NCBP2, IFNA21, RAB23, MYLIP, TAF1B, UXT, SLC7A8, MYC, LSM5, BCL2L1, FGF1, TTLL7, B2M, TAGLN, CD44, ABCB1, MMP10, LDHA, ERBB2, LYPD3, TNF, KLF4, GJA1, PAK6, AP3S1, USP37, EYA2, BMP2, EPHX3, FKBP1A, BSPRY, COX7B, CACNG6, HMGA1, CD274, BLMH, ANXA7, ATP5F1E, PGAM1, FBN2, CCND1, ERCC3, KRT15, CCL5, KRT18, IDH3A, LTB, RUVBL1, CDHR4, PAM, SOX9, OR2B6, CT45A2, AKT3, WNT2B, IL13, MED11, PDGFD, CXCR4, LAMP2, HSPH1, MAP3K13, MSRB3, CDK9, ZEB2, BIRC2, PROS1, UBXN10, STAT3
Column: 41598_2024_75861_MOESM1_ESM.xlsx-Sheet1-Unnamed_17

Genes (144): MTA1, MAGEB2, ABCB1, GSK3B, ERBB2, TUBB3, CDKN1B, TYMS, BIRC3, STING1, BECN1, FN1, ATF2, BCL2L1, BRD4, PPP2R1B, LTB, HTRA1, ATG3, ABCC3, GRAP, PPP2R5A, KRT16, JAG1, FBXW7, PPM1D, ABCA5, SHH, CD274, ABCC1, SMO, MTOR, FOXD1, ABCG2, ABCC10, DKK1, ATP7B, MDC1, NRG1, JUN, ABCC2, TSPAN1, ERBB3, MDK, ABCC5, TOP2B, AURKB, IL25, LCN2, TLR3, BAX, DUSP6, HMGB2, COQ10A, ENO1, HMGB1, ETS1, BIRC7, ALDH1A1, HBEGF, SLC2A1, IL6, CEBPA, BCL2, CADM1, MYCN, HRAS, PTCH1, CTNNB1, MET, DUSP5, CXCR4, SPP1, ING5, ITGB1, SEC61A1, FASLG, JAK2, SPC25, PTEN, CAMK2A, CD44, BAG1, TGFB1, TGFB2, CHD5, ATG14, FAT1, TP53, BBC3, S100A2, CMTM6, WNT2B, FAM168A, STAT3, EZH2, CERS6, CXCL8, PON2, AXL, HDAC1, MYC, SNAI1, ZEB2, MAPK1, RBPJ, MT-CO2, MCL1, IL2RA, EGFR, GLI1, TWIST1, FIS1, TIMP3, ATG7, GDPD5, ATXN3, DHFR, DPYD, TRIM14, PDCD4, RHOA, RRM2B, NRAS, HAX1, MMP2, YAP1, CMTM7, MME, ABCF2, LPP, ZEB1, SOX8, SELENBP1, KRAS, BMI1, MAP1LC3B, MAPK3, ABCB5, PAK1, FOXM1, FOXA1, CA9, PIK3CA
Column: 41598_2024_75861_MOESM1_ESM.xlsx-Sheet2-Unnamed_2

Genes (23): EGFR, ALDH1A1, MDC1, CD44, KRT16, SPP1, ABCG2, ABCC5, HDAC1, JUN, HMGB2, SELENBP1, IL6, MET, AREG, KRAS, YAP1, HBEGF, BAX, NOTCH1, SNAI1, FN1, ERBB2
Column: 41598_2024_75861_MOESM1_ESM.xlsx-Sheet3-Unnamed_2

Genes (162): ETS1, STAT5A, ELF1, SP2, CHD1, GABPA, KAT2A, TCF3, USF1, ESRRA, ZKSCAN1, SIN3A, HCFC1, CREBBP, ZNF143, GTF3C2, IRF3, SP4, HDAC6, ATF1, EGR1, RNF2, MEF2C, CTBP2, MAX, NCOR1, SIX5, CHD4, BCLAF1, CBX8, SAP30, GTF2B, REST, RFX5, POU2F2, ARID3A, FOSL2, ZBTB7A, TAF1, PBX3, TRIM28, FOXM1, ZEB1, MYOG, JUN, STAT2, ZNF274, E2F1, CBX2, SRF, SMARCB1, MAZ, NR2F2, MXI1, MEF2A, KDM1A, FOXA2, ZNF217, SUPT20H, STAT1, NFYB, HNF4A, ELK4, NFIC, SPI1, MAFK, IRF4, JUND, USF2, EZH2, BCL11A, SUZ12, MTA3, ELK1, WRNIP1, HMGN3, ZMIZ1, RBBP5, CUX1, PRDM1, RELA, BRCA1, GATA3, CHD7, TFAP2A, E2F4, EBF1, GATA1, BHLHE40, TCF7L2, NFE2, NR3C1, UBTF, PHF8, SETDB1, NSD2, CTCFL, E2F6, BACH1, IRF1, FOXP2, HDAC2, MYOD1, ZBTB33, KDM4A, MBD4, IKZF1, CHD2, PML, ZC3H11A, PAX5, GTF2F1, TCF12, TAF7, RUNX3, HDAC1, ATF2, NELFE, TFAP2C, STAT3, RCOR1, SIRT6, FLI1, EP300, MYB, GATA2, MYBL2, SREBF1, NRF1, TBL1XR1, NFYA, MAFF, POLR3A, POLR2A, BATF, ZNF263, BCL3, ZNF384, CREB1, KDM5B, CTCF, CCNT2, MYC, SP1, TEAD4, TBP, ATF3, YY1, KDM5A, CEBPB, HNF4G, SMARCC1, FOSL1, TAL1, RAD21, FOXA1, NR4A1, RXRA, CEBPD, KAT2B, SMC3, FOS
Column: 41598_2024_75861_MOESM1_ESM.xlsx-Sheet6-Unnamed_1

Genes (52): ITGB1, SPATS2L, PGK1, PTEN, RBPJ, FIS1, MTOR, PIK3CA, NSD2, SELENBP1, TRIM14, CHSY1, HBEGF, JAG1, PTCH1, BCL2, HAX1, SF1, HIF1A, CADM1, ZEB1, YAP1, TOP2B, GRAP, TP53, RGS10, NUPR1, KANK1, CHD5, ZEB2, PAK1, LPP, BMI1, ATF2, TIMP3, HDGF, STAT3, GDPD5, EZH2, BIRC6, FOXA1, TWIST1, EZR, PBX3, HMGB1, BBC3, PDCD4, KRAS, CXCL8, TBX3, ATP7B, HTRA1
Column: 41598_2024_75861_MOESM1_ESM.xlsx-Sheet7-Unnamed_3

Genes (2150): ARHGEF7, R3HDM1, MS4A4A, ZNF709, ZNF175, PLCB2, TRPM3, GRHL3, TANGO6, TSR1, RASSF5, WASHC5, CNPY4, SHPK, UFD1, FBXO6, ALG5, FLT4, INTS6, MAP3K13, FOXD4, AP1S3, FBXO40, RPP14, EGR2, XPOT, WIPI2, KIAA1671, KMO, DRD5, MPZL2, GATAD2B, ATG5, STAG1, STAP1, MYOF, RBM12, MYRF, ZNF236, PTGES, URB2, KIR3DL1, ADAT2, USP54, TGFB1, PTGR3, KRTAP19-4, TBL2, PLA2G7, AGPS, KIAA0930, ZNF623, OXSM, SEC14L6, ZC3HC1, CPZ, LPIN1, IL31RA, ZMIZ1, DGKA, KLLN, PDE5A, USP39, AUP1, FOXR1, CCKBR, WDR73, EIF2AK3, FAIM, MUC5B, H2AC17, CASD1, PPP6R3, SPRR1A, PLAC8L1, EPHA4, ICE1, TLCD3B, IRAK1, DLD, KIF20B, OBI1, TP53TG5, C11orf86, EPN3, AEN, SMDT1, MYBPHL, DUSP13A, OR5H1, GJD3, ASXL1, GTPBP10, TSPAN9, PCNX2, DNAAF19, NCOA5, CD82, TTC22, GPS2, DOCK9, TMED4, DENND2C, SHISA9, PDE6A, MOG, CMAS, ARFRP1, ZNF490, ZBTB35, UBQLN1, FAM209B, CAPG, DNTTIP2, CTAGE15, ZNF181, ZNF81, IGFBPL1, TAF6L, DENND3, POU4F1, DUOXA1, U2SURP, VPS35, INTS14, DCLK3, H2AC1, DNAH9, PRB1, CCL1, SPSB3, GABBR1, ARL14EP, TGFBR3L, C6orf89, FAM186B, PCF11, AMZ2, GTF2H1, TMEM71, RNF13, BLOC1S6, DEF8, FXYD5, OR1S2, ACTRT3, TXNDC5, SIGIRR, SPDYE2, SIGLEC7, FOXP1, WDR13, PDS5A, CFLAR, ALDH16A1, ROPN1, SLITRK2, KLKB1, LIMS4, UBD, TTC27, ZCWPW2, TTC21B, CLN6, CHAC1, SGPP1, DRC5, VEZF1, CRTAP, PRDM1, GPRC5A, XRCC6, GABPB1, UBA5, PIBF1, ENKUR, STXBP5, OR2T34, CAV1, NAT9, ATG7, INAFM1, LPA, NYX, TMEM59L, CT47A11, TOR2A, ACADSB, PLEKHA5, HEY1, CTU1, KCTD7, SEM1, GRIK3, TMEM87A, SLC43A3, NOTCH2NLA, LRATD1, SLC6A15, NSMCE2, MAP3K21, DAB1, TCF15, ANXA9, ABCC5, SETD6, GID8, ZNF511, CLIP2, TMX2, CD2AP, PPP4R1, BACH2, DOLPP1, NHLRC4, PHKA1, PTRH2, TIMM10, MRPL46, POP1, TMEM190, H2BC11, SPECC1L, PIH1D2, ALS2, MPP3, HERC2, FXR2, COLQ, FAM117B, PRKDC, S100P, SAP30BP, AGO3, EZR, TSN, PIGC, PPRC1, CCDC191, IFI27L1, EHMT1, LRP5, CTNNAL1, EPC2, RPS23, WASHC2C, CDHR2, FANCC, RAD17, COMMD6, BIN2, DUSP10, MAST4, ETAA1, RIOX2, MBNL2, BRMS1, ZNF658, GOLGA6L6, FECH, ADSL, BCL6B, LYRM2, CSTF2T, OAZ3, KLRG1, SANBR, LRRC40, TBX3, WNT7B, LFNG, CIRBP, CNTNAP3, TMPRSS5, ZNF551, TCP11, NRIP1, ATP11C, PPM1J, MAFK, PLA2G4D, CDNF, REN, PCYT1A, MON1A, CST5, HTR5A, MORN3, CYCS, TXNIP, PRR22, KLHL10, TTC4, TNP2, TEP1, MAOA, ZSWIM4, RNF215, PDE4DIP, ZNF789, PAK1IP1, RPAIN, LDLRAD3, COX15, EXT2, CBFA2T2, CTTN, GPBAR1, DOK3, PROSER2, UACA, ZNF813, TPCN2, ALDH7A1, PLEKHM1, HAUS3, DARS1, CNST, TMEM259, PHB1, CDV3, ZBTB21, CREB3L3, CALHM5, DNAAF4, SMC2, ZNF180, NAIP, MKKS, MAP3K9, ZDBF2, RGS20, ZNF169, AGBL3, ZMYM2, OR52B6, USP43, MAGI2, CD7, IGFBP4, LCLAT1, CD44, ABL2, UBE2D1, UBA6, CORO7, ERCC3, PIN4, IL17RA, SLC4A5, ZCCHC8, ZNF624, ACTB, RAB9B, TRIM13, ANO9, IGSF8, DNER, IDH1, PANX2, TMEM156, SLC35B1, GTF2I, DRP2, AMDHD1, SERPINB1, LRIG3, DMXL1, ARIH2, TRIB3, PHLDB1, CCNJL, MAPKAP1, THAP10, BLTP2, FAM177A1, SSTR2, SURF1, CHRD, PIKFYVE, SMIM12, BACE2, MTRR, AGPAT5, LIG4, CALHM6, REM2, EPG5, SLC35D2, EXOG, ZKSCAN2, SERPINA6, NIPSNAP1, DHRS7B, ZNF566, TMEM177, MARS1, KIR3DL2, VPS26A, FKBP4, AQP5, HPF1, CHST6, FSTL1, UGP2, PIGM, UBTF, OR6F1, HES7, SLC41A1, CYB5R5, LTN1, AVL9, GCC2, RBM41, MYL4, AFG2A, PTEN, PHF12, ELAC1, SLC52A2, RPL37, ARRDC1, RANBP3, SERPINB5, FSAF1, IDH3G, NUP54, DEPP1, NAA35, C1QTNF1, RPS6KL1, SLC9D1, CRYZL1, ZNF830, PWP1, SLC35A5, RCOR3, ZNG1E, C1QC, KCNE5, TET2, MAX, AKNA, CARF, GATA2, PDIA5, FAM167B, PCDHGA2, TANK, CLEC12B, DENND1B, IFT81, APTX, ADGRF5, TMCO1, EOMES, KSR1, TMEM115, TMEM218, CAPN5, USP1, SLC9A1, TNFAIP2, GRK3, C11orf24, RSU1, PHF20L1, MAGEC1, TRAPPC9, SLC35E3, MSL1, SMKR1, RAB17, FKBP1A, SLC35E1, PPM1A, GMFB, MYCBP2, SALL3, BBLN, OVOL2, HNF1A, SCIMP, GPSM2, CLEC10A, TBC1D26, IFT54, UFSP1, SYT2, CCP110, TUBGCP5, TBX15, ZCWPW1, RAB27A, CARD9, AP4S1, METTL25, OSBPL11, STN1, VPS26C, MRPS16, OVGP1, ZNF320, RIMOC1, ZIK1, METTL15, HHATL, SSH1, ZNF41, SLC4A2, AMIGO2, DERL2, NMT1, HSFX1, HOXA9, WARS2, ATP2B4, CEP85, NAXD, OR5AU1, BDH1, BTG2, MICOS10, SMIM13, ROCK1, USP15, TIMM8B, ZKSCAN7, RBAK, CSTF3, SLC24A4, PPP2R5B, LTBP4, ANKMY2, LARP4, ELAVL4, TGFBRAP1, STAC, SYT11, TXNL4B, CDC42SE2, TJP2, UTP23, ZNF596, RCBTB2, PDE4A, NTNG2, GET1, TARP, SAMD13, TOR1A, DUSP8, SAXO6, OSGEP, FXN, IBTK, SELENOO, CDC40, CDK6, USP6, NSUN2, GBP6, ZFTRAF1, KMT2D, ZNF112, CREB3L4, FBXO22, PAK4, TSPYL5, LMO7, ICAM1, NVL, CC2D1B, MIEF1, ETFA, SHROOM4, SUN1, CHST10, WHRN, PTPRK, BAZ1A, ATL2, RNF157, CNEP1R1, EEPD1, CSAG3, HMOX2, PRTG, CCDC33, KLHL28, ULK4, NR3C1, CCL16, C1orf74, WSCD2, MTIF2, HSH2D, ZC3H14, BCL11B, GRWD1, MYCL, MTARC1, GPA33, FAM204A, UBE2A, OR4C16, MSANTD4, TRIM46, SEMA7A, COL4A6, CCDC89, POLA1, ZNF587B, TYROBP, KBTBD11, TGM2, SMC3, LAMC2, PHOSPHO1, RANBP6, BAG3, USP8, PIGW, FANCM, NUP98, TMCO4, CFAP46, TMEM250, CSTL1, ACBD6, SKA2, MTBP, ACY3, ALG14, BTBD2, ZNF780B, MKLN1, KDM5D, AXIN2, RELL1, POLDIP2, SUN2, LEPROT, FCGR2B, ARMC8, SLC25A37, PRDM6, TP53BP1, NUTM2G, MLH1, PRMT8, NOS1AP, PPP1R18, SYVN1, ANAPC2, AHCTF1, HEATR3, OR2T12, SLC18B1, AP1S2, STRIP2, MPDZ, PLEKHN1, STK17B, ATP2B1, IL18RAP, NFKBIE, RTL6, TEPSIN, RNF4, ALG12, ARHGEF15, ELMO2, GDAP1, RBBP8, UTP14A, EIF6, DOT1L, PLCE1, TMEM237, DNAJC30, PIGG, CEP95, PLB1, GRIK5, NARS1, DNAJC13, PIRT, TESPA1, ZNF497, ATG4B, RNF20, SLC2A7, GOLT1A, DMRT2, NOBOX, EMILIN3, OR10H5, GBP3, AFDN, GLOD4, CCDC9, PKD1, RTN4RL2, ZC3HAV1, CRYBA1, LRRC37A2, SLC27A6, AKT1, CDC6, PIK3CD, DXO, OST4, TPSD1, TAS1R1, IFT70A, SLC38A9, DACT1, CCER2, MYO16, CHRDL1, TINAG, ZNF711, EPS8L3, CENPN, CCDC138, PTPDC1, PNPO, SYNE1, ZBED3, WDR74, WDR3, C18orf54, CDADC1, RABEPK, LANCL3, HACL2, ETV6, CAMSAP2, KHK, BHMT, SHTN1, NRP1, ARHGAP15, ZNF775, H2AC25, CANT1, RPP30, DPH3, TDRD12, RSBN1L, FLYWCH1, SLC26A2, CCDC171, ZNF347, RYK, CCT5, GSK3B, OARD1, OR51I1, SPAG9, DNAJC11, FAM76B, ANKRD26, TGFBR1, VWA3A, PUS1, RAB25, INHBE, KCNE3, LOXL3, RDH14, DHX35, C5orf63, FAF2, MBD4, ZFP41, IMP3, FAM13A, MTCH2, NAPEPLD, GPATCH2L, CYS1, ITPKA, FAM241B, MARK1, LAMTOR5, ZBTB24, FKTN, TOR4A, VHL, CCDC178, CDC27, RABGAP1, TSNAX, MROH2B, TMEM102, SMR3A, FAM193A, LITAF, DMD, KIF1B, ZRANB3, L3MBTL2, CIZ1, PCARE, TRAPPC10, B3GAT2, PPHLN1, CCDC90B, UBE2D3, PML, ZNF341, STARD10, DCLRE1B, SLC7A5, DDX43, RECK, EXOSC10, CCND1, PHLDA3, CYP11A1, KCTD1, GPX4, ZNF562, DCUN1D2, GINS3, FIGNL1, CREM, CCL22, WDR70, TPST2, DUSP12, MIER2, P3H1, PRRC2B, GTPBP8, PDXP, IMMT, MASP1, CWC25, RAI1, SCG2, MEGF11, MLXIP, BCKDHB, SIGLEC10, BEAN1, CAPZB, TPTE, HNRNPC, KRTAP10-1, PLD2, TPH2, BICRAL, ST7L, NYNRIN, H2BC15, NTSR2, CCDC15, ISCU, VPREB1, GPATCH8, H2AC7, DRD4, PTPN4, TCERG1L, SLC35F4, PRLHR, SEPTIN8, PNPT1, ZNF638, EEF2KMT, PRRG4, MECP2, TRMT10C, SLMAP, IGLL1, GTPBP1, TMEM167A, MORN4, PSME1, ORC4, PMS1, ATP6V0A1, CBX7, CDC14B, DEFB131B, AKR7L, EYA3, IVNS1ABP, NOTCH1, PTCHD4, KIAA0753, HNMT, SPSB4, S100A13, DDX46, AP1M2, NIFK, ATG12, AKR7A3, RING1, TAPBP, MISFA, KLF6, CAPNS2, POLR1B, TREML4, CENPS, MAP7, IARS1, STAG3, PARP10, TRMT10A, GDI1, ESR1, CPLANE1, C2orf68, TRIM61, GPATCH4, NEIL3, ZSCAN12, TARS1, MME, HYKK, FLCN, AAMDC, KRT33A, PDLIM5, TOR1AIP1, DEDD2, HAPLN3, PCK2, DNASE1L1, RPS6KB1, GAR1, VPS50, MRPL47, KREMEN1, MAP3K20, LRBA, OR2AE1, MUC15, BCAR1, CCRL2, PPP4R3B, CHRAC1, ZNF37A, CYP4V2, PWWP3A, ATP6V1C1, ZCCHC9, TMEM184A, U2AF1, RFT1, SLAIN2, PNRC2, PPIL1, ATM, CNOT2, ANKRD33B, PRSS22, NR1D2, ZNF124, RNF2, HDAC4, MSH2, SERINC5, SELENOH, ZNF185, CSTF1, CISD2, RUNX1, WNK4, KDM3A, FZD9, FAM81A, TUBB2A, CLASP1, TYW3, CEP76, SNCA, SCAPER, ZNF512B, HBS1L, VAMP2, ITGA5, WWTR1, SEC23A, TMEM131, NEGR1, SOCS1, BDP1, TKFC, MMP15, MIER1, TAGLN2, MSH6, CLHC1, DHX9, H2AC8, SOCS6, SENP6, MBOAT2, JMY, CDH16, CHRNA3, GRIN3B, HSPA9, METTL9, ZNF254, YTHDF1, DDX31, TTLL11, SLC35E4, ZNF425, SEPTIN10, ZNF547, FBXO28, SNX17, SLC25A25, CHD3, WDR36, SLC26A5, PRELID3B, PPTC7, APOBEC3H, SLX1A, APOA4, FBXO4, MYO18A, DDX54, RPL28, SLC22A23, E2F6, N4BP2L1, LYSMD4, IFT70B, NDUFA2, SKIC3, IL6, ALMS1, RBM3, EIF3K, IL13RA1, MALT1, GNAQ, ITSN2, ODR4, HGH1, PHLDA1, ASPSCR1, UBE2S, TBC1D10A, SH3RF2, NLRP6, BLK, EXTL2, NAXE, LHX4, MARCHF4, CDRT15L2, WNT1, NOL7, SLC17A7, LTB4R, SCRN3, TMEM8B, LIX1, MYLK, MMUT, WAPL, HES4, RBM28, SF3A3, TPM4, FAM25A, SLFN12, YAE1, PRDM8, PRMT2IP, RPP40, UST, PRRC2C, TXNDC9, PAXBP1, SCAND3, STMN1, RAD21L1, TCAIM, EFCAB9, ATR, CHCT1, IFNLR1, FRMD8, EPRS1, KLK13, RAD50, USP14, ZSWIM6, CCL14, IL1RAP, EEF1A2, LMTK2, FXYD3, C1QTNF2, KCTD4, LAMA4, SEC14L4, USP34, CDKN2D, ZNF572, DUOX2, RCAN3, PCDHGA7, ZFP2, PRR32, BTN3A1, C8G, TECPR2, CCDC137, GUCY1B1, SLC39A14, KCNB2, SBNO2, KLK10, IQSEC3, RPS6KA5, BNC1, SCARA3, PARD3, ZNF268, PACRGL, ALKBH8, C22orf39, CCL24, HDIP1, B4GALT3, TPPP3, PIGA, GZF1, TFAM, SAMD8, HOMER3, TRARG1, ZFP57, NDUFB9, C10orf143, BAG4, ASPM, VPS53, C6orf58, OGDH, ADIPOR1, LBH, KCNC2, H1-3, FEM1A, HBM, SPCS2, PAIP1, ELN, RIGI, TTC31, FAM229B, RASEF, MRPS33, GUCA1B, XYLB, GXYLT1, MS4A15, RAB40B, TMIGD2, ERG28, SCLY, NIBAN1, LRRC17, SPHK2, CLCN6, PVR, MDGA2, ACP1, RSPH9, NECTIN4, SPOCK2, SLC37A3, CNMD, ERICH4, SLC10A1, H2AC6, RRS1, NUDT21, GALK1, SPINK5, ANXA2R, PLGLB2, ZNF174, BAG5, MON2, ERBB3, NR4A2, TMBIM4, NDUFAF6, SMIM8, KLHL5, NEU1, GNA15, CRELD2, NETO2, OR10H2, TTC28, SETX, ST7, MAGEE1, USF2, SYNPO2L, MAPK14, INSIG2, ZNF594, PSAT1, FHAD1, ADRB1, CCN3, ANGPTL4, MCL1, MOGAT3, CREB3L2, SKP2, CSPP1, APOD, OSBPL2, ALG11, SMARCE1, BMP2, DUSP11, MCM9, TRANK1, SMTN, SMAD4, SP140, CANX, RDH5, RAD9A, ADAM33, STYXL2, TBCK, NKX6-2, MAP2K3, LARP1B, ARHGAP21, KIFC3, SLC1A7, RSRP1, SSX3, CPT1A, UBL5, CORT, KRTAP4-5, GPR119, ZC4H2, ZNF561, CIMAP3, WDTC1, ZNHIT2, IL16, NAB1, ARL6, NEURL4, HTR3A, PSG11, CFAP68, ICAM5, POLR3F, CNGA4, TMED6, SDR39U1, POLK, COQ7, OR10J5, FAM107B, RAB3A, NDUFC1, DMAC1, GHITM, SLC38A12, DES, CD47, TCP10L, RNF44, SRPX, PFKL, NSMCE3, STPG3, BEND7, ARSK, RASA4, CYB5R3, ZFAND5, COQ10B, OSBP2, TERF1, ZFP82, ABCC8, UFM1, LANCL2, DDX3Y, TMEM69, CCDC47, C2CD3, CPED1, SLC25A2, IFT38, MARK4, SLC10A2, LMBR1, GPATCH2, TRERF1, POLG, CHMP6, COP1, ARHGEF6, NADK, RALGDS, ZNF501, COLGALT1, S100A16, YTHDC2, RBM8A, UBXN6, ZNF479, CD300C, ENOX2, H2BC18, REDIC1, VGLL2, ZNF768, CNOT12, RALBP1, MYH14, PNPLA6, SETD5, DIP2A, KCNRG, SFXN4, ETV3, KDELR1, NRP2, INO80, METAP1D, TMBIM1, HELZ, DEDD, VASH1, ZNF19, SNRK, ERMP1, PKP1, FAM135A, PMM1, SELENOW, FAM131C, TNRC6C, NEK1, ZC3H8, ZC3HAV1L, SETBP1, GPAA1, FAM78A, SLC45A4, PHF1, IVD, ENDOV, ZBTB10, CRHBP, DDX42, DPY19L1, MCOLN3, ZDHHC11, EVPL, ABL1, H2BC3, PNPLA4, CDH24, TEKT4, ACSM5, ISLR2, POLR1A, BRD10, KLF14, SEMA3A, STK35, MSL2, SACK1H, TOR1B, MRGPRF, ANGEL2, SMAD2, LDAF1, NOP56, PBRM1, PGGHG, IRF2BPL, P2RX6, VAMP1, FAM3A, CNTRL, ATXN3L, LGI3, SGO2, MUTYH, PANK4, TMEM38B, POLR3C, MTMR4, NNMT, MAPRE3, AK2, MPHOSPH8, RCL1, ARF1, CD28, SLC5A6, GLUD2, CATSPERG, PARP4, PLXNA2, PLAAT5, SACK1G, HDAC2, BLMH, PCM1, OR5B2, TMED7-TICAM2, RUMY1, NTAN1, SLC14A1, RASSF3, CD300LD, MID2, VEPH1, CEP135, RBBP4, SYDE1, TGS1, TNFRSF10D, CINP, ADAMTS2, USP9X, SNF8, FOXE3, LAG3, CATSPERD, CNOT4, FANCL, NASP, WFDC12, PRTFDC1, EAPP, CLDN24, PDE4D, GPCPD1, DDX1, CTAGE4, SLC9A4, MTNAP1, ADCY6, MBTPS2, SLC23A3, DDX24, COMMD8, TLL1, ILRUN, TFPT, CD46, HPCAL1, TMEM209, ZNF483, SHISA2, YOD1, BTN2A1, C7orf57, TMEM89, CD9, VIRMA, TRAF2, HECTD2, NKAIN4, MGRN1, GPR137C, CC2D2A, EHHADH, ABCD3, SZT2, FNDC4, TSGA10, GOLGA3, PRRT1, CAVIN4, ACSM6, DET1, SEC11C, TRPC6, FIGLA, SLC12A9, SEC24A, OR11A1, LEAP2, TBC1D30, GPR27, RTN3, ERI2, KCNIP4, PEX3, TADA3, ZNF3, PITX3, TSEN15, NUP88, TMEM201, DRC10, ZKSCAN5, DHX36, SLC22A4, FHOD3, KRTAP9-1, DCPH1, NEK10, C7orf25, ACY1, PLIN3, SPIN4, HERC4, ZNF148, UNC50, CD163L1, POU3F3, MRM3, NUP50, LRRC59, LRRC8B, NFIA, FGFBP3, IL7, RPL27A, PATZ1, QRICH1, SLC8A2, FRA10AC1, EFHC1, OR1J1, C1QTNF8, DNAH6, QRSL1, FOXO3, MICU2, SEPHS2, ELMOD3, PYM1, CRABP1, PSTK, RBM45, FANCA, PAXIP1, NFYB, DMKN, SHOX2, ASTN2, SAMD15, IDS, TFDP2, CPSF7, NEK11, PTCD3, TTC17, ACTL10, CFAP57, QTRT1, FCHSD2, CIAO1, NGDN, DDIT3, RNF186, YBX3, SEC11A, SMARCAD1, CCL17, RBMS3, LCTL, DZANK1, TNRC18, HS3ST6, TRIM6, RAP2C, YWHAB, PAQR5, NIPAL1, COX17, TMEM50B, PSMG1, ANKRD34A, CREB3L1, PIGL, LRP10, PITX1, IL17RE, ZNF605, BCLAF1, MDP1, PLSCR4, RGL3, BEND3, ZMYM4, SYNCRIP, SLC25A19, SSC4D, ALG8, EPHA6, TIMM21, VCF1, OR8J3, CFAP119, DOCK7, PDPN, AIMP2, ANKH, ARFGAP2, ARHGAP11A, RBL1, PFKFB3, AFMID, NOL8, RAD51D, PHTF2, ITGB1, PSMC2, H2AP, JPT1, INTS10, PPP1R27, SLC9A7, ZBTB43, IMPACT, CA14, APMAP, CACNG4, VPS13B, NHERF2, LENG8, ZNF777, LHX3, SLC38A1, SEPTIN3, IGFLR1, IFT56, CD52, CACNA1G, SEH1L, SUOX, ZNF496, ZXDC, MUC12, GPC1, MEX3C, ZNF664, PPARD, SHPRH, ESRP1, C2orf42, LZTFL1, SGSM3, LRPPRC, NEK2, APC, CLDN10, MRM1, LTV1, NCAPH, RAB36, PRICKLE4, NEURL2, SNAI1, ABLIM3, SRPX2, FMC1, PROSER1, NEDD4, NOM1, WNT7A, HAUS6, STXBP2, GTF2B, MT1H, KRTAP3-1, EP400, MORN5, ELMOD2, ZBTB26, PDCD4, NOTCH2, DIS3L, VAMP4, MTSS2, SLFN5, HLA-DQA1, MRPL45, ZNF273, COL11A2, ZSCAN30, PRRC1, MBD6, ACOT1, BMP10, RETREG1, HES2, SERPINA9, ST13, FUT9, PET100, TG, RELCH, SETDB1, ZNF644, PXMP2, RSF1, GZMM, NGEF, ZNF250, UBQLN3, PRPF19, FBXW2, BMPR1A, PRIMPOL, ZCCHC10, TM4SF1, NR1I3, ADAM17, AP5S1, UBXN7, ZNF248, COX7A1, APBA1, EXD3, ATF7IP, CACNG1, LARP6, FER, RUFY1, SOX6, GLTP, ADSS2, ISCA1, GGCX, IL18R1, TMEM225B, ZNF608, BLOC1S2, CAPZA2, NUP133, EDRF1, KRABD1, SKI, PPWD1, NEDD4L, RABIF, CFD, CAPRIN1, RBIS, CHST11, CALB1, HRC, PARG, SRBD1, H1-10, PUS7, KLF7, CSNK2A1, DNAJC19, TP53RK, AMOTL1, FOXC1, ZNF33A, ING3, CEP162, VMA22, KRABD4, ZNF750, TAF15, DDX59, PCNX3, LINGO4, FGD4, RAB3GAP2, CCNT1, SMCHD1, ZBTB37, RRP15, UTF1, CES3, RNF126, RAB10, PRR13, POU2F1, EIF3A, CTDSP2, TSTD2, PPIP5K1, ARMCX4, HSD3B2, HDDC3, RNF38, TEX261, NOL11, FNDC9, TMPRSS13, LIMK1, ACTBL2, PRPSAP2, WDR77, WEE1, PIP4P2, LRRC74B, MAP4K3, MRPS9, ARG2, COMMD4, RPL10, RORA, THNSL1, CCDC144A, SIDT2, ABHD14A, LURAP1L, METTL26, HRG, MITD1, POLI, OR56A3, NIPAL2, TGFA, CASP14, ITGA1, STIMATE, LRCH4, METTL2B, CYP3A5, NSUN3, MSL3B, POU1F1, TSLIG2, ARL6IP5, DOK2, POPDC2, RBAK-RBAKDN, NDST1, MSC, AOC3, ARRDC4, CHST7, CRTC1, ETFBKMT, ZBTB38, RASGRP1, NOL10, B3GAT3, TRPM6, FOXRED2, SLC25A13, GOLGA1, PSMC5, SACS, CFAP107, MAEA, PIGU, VAMP5, HDDC2, TAOK2, FERMT2, EPHB3, LTO1, BIRC6, HIRA, CCDC174, SSBP1, CTSB, TESMIN, ENOX1, AASDHPPT, C1QTNF5, USP16, PIGN, SNAPC4, RPGRIP1L, SPPL3, ZSCAN10, RALGPS1, TAF1B, SAXO4, ZNF717, CNTLN, AKAP1, TAF8, TCF12, UNC5A, UNK, FOXD1, CAAP1, IQGAP2, MED17, LIPK, SH3BP2, ZDHHC8, OR6T1, UCN2, SLC16A2, BMF, TCF7L1, IL6ST, PCDHGB4, MCF2L, AKAP9, FAM227B, YLPM1, MANF, NR1D1, ITPR2, ZNF416, DDX18, SRSF10, IFT88, ATAD3B, USP2, CDC7, AMIGO3, CDK4, AMMECR1L, LRRC8C, C9orf72, LONP1, GPR88, SNX13, PSME3, HNRNPLL, TMEM178A, TP73, ANKRD49, OSMR, CCL4L2, RPL7, SHMT1, MUC6, MINPP1, ADAMTSL2, ATP2A2, LARP7, GLI1, ZSCAN21, RXYLT1, OTOG, FRMD4A, CCDC183, IL7R, MED13, KRT14, CAVIN3, LATS1, DLX6, ATP9B, CES1, SSC5D, S100A1, UCHL5, SDHAF4, SMIM5, ABCA12, SCTR, PLAUR, ARL14EPL, OVOL1, IFNAR2, RPAP2, ENTR1, GFM1, MKRN1, CMTR2, GM2A, CEACAM19, TUBGCP3, ZNF418, HEXIM2, APP, NRSN2, TIPIN, NDUFC2, SEMA6C, DDRGK1, TRABD2B, CFAP45, ERVMER34-1, COX11, DRC9, KCTD5, PTPRE, CERCAM, RAB3C, MIA2, WNK1, EMD, CYB5R4, ADCYAP1R1, DDX20, ANAPC4, PRR3, TIMM13, DEPDC1, EVI5, ATPSCKMT, SRSF1, THAP1, SLC7A11, SENP8, RTCA, TIMP1, BCL2L13, LMLN, DOP1A, WLS, PAX9, VMA12, GNAI3, S100G, CDS2, SQOR, ZBTB39, KANSL1, UBLCP1, SLX4IP, CHST13, BOD1L1, PAK3, ZFAT, NUCLEOLIN, BCORL1, SHBG, SLC35G5, AMMECR1, DEK, PCDH10, WDR5B, SLC61A1, FSCB, C4orf17, SLC17A4, MACO1, TXN2, ZNF599, PAQR9, USP45, CRYBB2, UGGT1, ARHGAP29, ALOX15B, RBM43, HTRA4, NPEPPS, MSN, MBTD1, INO80D, SNED1, TRIP10, ULBP2, C8orf58, FHIP2B, NPAT, CUL4A, OR10AD1, PBX3, CDON, FAM13B, CUL1, TTC12, DHX40, C9orf85, CARS2, ZNF621, HNRNPM, EXOC6, TMEM116, C18orf21, CASP8AP2, SLC25A32, IGSF3, AP3B1, KRTAP4-8, CD3E, CCDC57, FAM124A, RREB1, FBXO9, RAP2A, PRSS33, UBTFL1, TM7SF3, PEX7, ARHGEF5, P4HA2, KPNA5, FBXL13, CRYAB, RAB1B, ATP5PB, LIMA1, RBM5, PRRG1, MMP11, MAPK7, TPTE2, IMPG1, NUDT16, TCEA1, PRAF2, MAPK1IP1L, SCP2D1, MAPDA, HTT, MCIDAS, RIC8B, FNDC3B, ZFR, BECN1, RIN2, CCNK, MICB, COX20, SLC19A1, TMEM87B, VEGFB, NKTR, PLEKHM3, DNAH17, CD81, KRTAP10-9, CRYL1, HRK, PROCA1, SEC63, JCHAIN, EBAG9, SMIM24
Column: 41598_2024_75861_MOESM1_ESM.xlsx-Sheet13-Unnamed_6

Paper: PMC11511878 (part 1 of 2)
